Paper: PMC7899947 (part 3 of 3)
Source: Rummagene, which extracts columns of genes from supplementary tables. Genes are given as human symbols even where the study used another organism, and not in the table's order.

Column: mmc3.xlsx-Sheet1-Unnamed_25
Caption: disease and functional analysis in IPA. Upregulated genes in each cluster are listed in **Table S3**  Table S3. Differentially expressed genes in the indicated TNBC cluster
Genes (2028): RNF125 APOL3 LONRF1 SYCP3 SH2D3C JAM3 COL25A1 FAT4 KPNA2 TFAP2B PPP1R1A MALRD1 BEND5 BAZ2B CRYBG3 MRGPRF MMP13 IL5 IGFBP2 KCTD3 BBIP1 SLC13A2 NOS1AP NISCH FBLN7 FRY TMEM26 KIF11 GPX3 CDH5 TMEM37 PIK3R1 GEM MUCL1 STX12 PDLIM3 PLIN1 SCRN2 PELI1 PDE3B DELE1 SBSN MYBPC1 CLSPN CNTFR IGF1R MMP1 DRC8 TNS4 SMOC2 FADS2 UBE2S RGS5 SCTR KANK3 HEPACAM2 ZBTB16 DMXL1 ZNF214 LIPE FLRT2 NES CBX7 APBA1 PTGER3 PSAT1 CX3CL1 DCHS1 GALNT16 ABTB1 INPP5J ZNF721 MGLL CA6 ARAP3 TAL1 PKMYT1 ISM1 EDIL3 APOC2 SETBP1 ASF1B HJURP SOCS2 N4BP2L1 SCN3A FREM1 ACSM5 SLC52A2 THSD7B MKRN3 SLC10A1 PAQR4 RNASEH2A CSAD KIF15 G0S2 BTNL9 SNRPN HBA2 APOC1 GCOM1 LAMA2 RTN1 CIT PLAGL1 COBLL1 SMG6 TTC28 CCNG1 DEPDC1 COL6A6 TCEAL5 KLHL29 ANKRD53 TLE4 UNC5B PHLDB1 MITF CKS2 ALDH2 PODN FRMD4B ADGRF5 TNS2 KRT17 CTHRC1 DNASE1L3 SEMA5A PCK1 SH3BP5 TENT5C ANKRD30B ID1 POLK CLEC3B MUC5B CCDC8 MASP2 CLPSL1 ZNF423 FOXO3 RAB30 GNG2 NDN VSIG2 ZNF662 CTSB SNCG PDE1C PNP RIMKLB MYOM2 NPDC1 VTCN1 ZNF334 ORC6 GBP5 PDLIM1 NSMCE4A CDC14A ICAM2 MPDZ ZDHHC11B ARHGAP24 NME5 SALL2 ZNF385B CA4 RAI2 MEOX2 ARID5B C16orf89 PTPRB H2AX FNDC1 PLAAT3 GAS7 ITIH5 MMP9 ADAM8 ADAMTS9 GPC3 PDE11A KCNJ15 TTK PGM5 RGL1 CCND2 PCLAF ENPEP GGT7 COL1A1 FAM3B ESYT1 EPHX2 PLK4 TMEM91 F12 CLU NR3C1 GSC SELENBP1 ARHGAP20 GLUD1 NSUN7 GIPC2 LPAR1 ENPP2 DAB2 GREM1 SMC4 ARHGEF15 PCSK7 TTC6 ARHGAP11A WIF1 NAV3 PLK3 DDX39A SGCE KAT2B HORMAD1 N4BP2L2 LIFR CCDC74A LRRC15 MPP7 CCN5 MAGI1 RASIP1 RAMP2 FAHD2B RHOBTB3 SF1 SNX21 PCDH9 PBK TSHZ1 ADD3 FZD7 MZB1 ACTA2 ACSS2 SLC40A1 KIF16B MYH11 GPRC5B PITX1 NFIB NDST2 SOD3 SRPX DRC3 TAMALIN COLEC12 ADAMDEC1 ANKRA2 BHMT2 DOCK11 GAS2 UQCC2 CALCRL KIF14 CDC6 LAMC3 CNTNAP3 CITED1 EGFL8 CAVIN1 STEAP4 TP63 OVCH2 FAM241A MEX3A SYBU TCIM ABCC9 HSPB6 LPL PER3 SUCNR1 LRP8 PRDX1 MKI67 AADAC SFRP4 RIPOR2 C1QTNF7 ARHGAP10 UBAP1L ZNF10 OLFM4 TVP23C SGO1 ZNF727 CDCA5 IL6 CCNA2 SESN3 ZNF106 ITGA8 CD248 RPL34 OSBPL1A TCF7L2 FN1 PDCD4 LRP2 CENPF UBE2C POSTN SACK1D PABIR1 ID4 RUNX2 CLDN5 FMO2 MFAP4 NOP53 LTBP4 OR5P3 PDK4 MPHOSPH8 DTL NBEA BLID PCNX1 MMP19 PLPP1 TUBG2 CRYAB PAK3 MAN1C1 ACADS PRAME CYP4F12 KDR TLDC2 C6 GRAMD2B AREG DHRS12 TMPRSS2 NDC80 ALPL SERPING1 LSR EIF4E3 SOX10 WASF3 LYPD6B PAPLN ARHGEF40 SRSF5 MTERF2 RALGAPA2 HOXD3 NPAS3 SIK3 ADCY4 SEC61G PARM1 THRSP MBNL2 ARHGEF28 DPT HRC TCF7 ADAMTS1 TMEM220 DCDC2 SEMA3A SCML1 SDK1 TIMP4 DNAH1 CDRT4 EVA1C P2RY12 ASPNAT LAMA3 SSBP2 SEMA3D SLC16A12 MEIS2 MARK1 LRP1B ENAM PER1 SLC35A2 CIDEC ST3GAL5 ZFP36 ZG16B RGS6 BMP5 COL5A1 PPP1R12B ADGRL3 CLMP HOXA5 CLIP4 MT1E MAST4 INPP1 LEAP2 LBP ENTREP1 ADRA2A CALCOCO1 FAM13A ECE1 GIMAP8 KALRN HPSE2 ACVR1C ASPN KITLG NPY2R HIC1 MCM10 PKP2 RELL1 RASSF9 EPHB1 DNAJC12 CCNE2 IRX1 GRPR ATOH8 KCTD12 TMEM273 NAV2 FMOD CAPN11 TAPT1 PLSCR4 GNG11 CMC2 COL10A1 NCAPH TBX18 CDK1 FGF7 TNS1 POLR2J2 CFAP91 NAALADL1 EBF2 APLF TLE2 TACC3 CENPE LUZP2 ZFHX4 ZNF502 BEGAIN MYLIP GPM6A ZNF483 CLK4 TACC1 CFH IGIP GSTM4 IL33 USP44 ELMO1 STXBP1 PRDM11 KLF2 TNXB CILP2 TF ATP1A2 MGP CCL21 SDC1 ABCB5 S1PR1 CCN4 IL17B DUSP1 LDB2 CLEC5A TK1 AGTR1 SLC7A5 CDC25A NR4A3 CCDC167 SESN1 MYBL2 LYZ ABCC8 TRARG1 MEST RABEP1 MYOC THBD TPO COL12A1 COQ8A KLF4 FAM117A CSRNP1 DLK1 ABCG2 SYNPO2 SARM1 CCL19 ADAMTSL4 SCGB3A1 BIRC5 SHMT1 ANLN CDCA8 LTBP3 KIAA0232 MATN2 PIGL ZWINT OXTR NCAPG GREB1 GPRASP1 H2BC18 ZBTB20 NNAT SQLE IRX2 GIMAP6 ST6GALNAC6 TMEM47 NPR2 GPD1L RARB MAGED1 H2BC12 PRKAR2B DENND2A SERP2 SBSPON CC2D2A SAMHD1 SHROOM3 GPRASP2 TNFRSF17 EBP NTN4 MAMDC2 CCDC152 ARL15 KIF23 IFT74 TDRD10 H2AC11 TNFSF12 EGFL7 HDAC7 HAPLN1 MSRB3 CLEC1A SLCO2A1 TGFBR3 ADCYAP1R1 EFEMP1 NUF2 RAPGEF3 CPLX1 CHD9 DEFB109B CMYA5 TBX3 SULT1A4 FILIP1 IRS1 LTBP2 S100B RALGAPA1 WDR62 RADIL ABCB1 NEXN ZFP36L2 CDC42EP2 MYOM1 LRP6 CIDEA PDZK1IP1 LYVE1 SCUBE2 ESM1 CREB5 ANGPT4 ALDH6A1 E2F7 DLGAP5 ATL1 SEMA3C PTGFR EDNRB NEDD9 PPP3CB FILIP1L CA3 AR NFIA LARP6 HSPB8 RHOU CSRNP3 JADE1 MFAP2 NEGR1 CXCL12 KRT16 ADH4 CD300LG VAMP3 SELENOP SLC16A3 OAF ALDH1A1 SLC16A7 CTTNBP2 MED13L NTRK2 DYNC2H1 MTFP1 ADAMTS8 DUSP16 CLDN11 PENK GSN SLC19A3 GABBR1 PPP4C ADHFE1 FAM47E RBP7 GGTA1 RCC1 SENP7 IQCN ZFAND4 GPHN LRRN3 FGFR2 GLS2 GSTM1 ECHDC2 PPP1R12A PLA2G6 CT83 LRFN5 FSTL1 C7 ATP2B1 KRT5 CCDC3 GAS2L3 ADH1A UBA7 TNN BEND7 PI15 SACK1A SCARA3 CLEC14A SAXO6 PRSS48 DCX RGMA FAM43A ANO2 SPTBN1 ADAMTS3 MCM4 S100A7 MEOX1 RASA4 PDE7B PLAT CEP55 ARHGEF38 CFL2 CYP21A2 FZD4 DLC1 PCDH18 EMILIN2 OR5P2 KIF12 NECTIN3 KIF26B PER2 MYB CBLB MMRN2 STEAP2 DMGDH ETV5 VAMP2 HMGCLL1 GNAI1 PKM SPAG5 HTATIP2 RAD51AP1 GSTM5 KIF2C CRACR2A CACNA2D1 PTN BBS9 BMPER E2F1 CHIC1 PPP1R14B IFT46 AASS TRMT9B IGFBP6 SVEP1 MPP2 CNN1 KCNJ2 FAM13C ITM2A CNR1 YIF1B PARD3B CXCL14 ANTXR2 ZMAT1 WDFY3 PTGDS WFS1 SPATA46 TESC SHQ1 CNTN4 CRIM1 AKR1C2 HBB THSD4 ARID5A EGR1 GNB5 CSTB GPAM ALDOC TPPP3 ROBO4 EDN2 RACGAP1 EGR3 FCGR1A UCHL1 SMARCC2 PLPP4 IQGAP2 NAALAD2 MAP1A RORA LCN10 BGN DAAM2 AQP7 VIPR1 FXYD6 NFATC2 RNASE4 VGLL1 FGF2 YPEL4 SAV1 KRT14 SLC7A2 JUN RPGR ITGA6 CCDC170 GLRA3 CCN1 TIE1 CCL20 EBF3 SPATA6 RASL10A CHL1 CXCL11 CST1 METTL24 NR5A2 S100A9 PDE8B LMOD1 RPS6KA6 ICA1L FERMT2 PI16 NIPSNAP3B DIXDC1 LNX1 HOXA3 IGFL2 RERG NECTIN4 ZDHHC1 EYA2 PTHLH TBC1D4 PLEKHS1 IFI30 HGF SORBS3 BDKRB2 TTC12 HOXD8 CXCL10 RUNDC3B ABHD14B PNPLA2 ERAP1 ST6GALNAC3 CXCL9 ADAMTS5 MARCHF8 MMP11 ZNF177 DAB2IP SYT15 SHE GTF2IRD2 ABRACL TPSB2 EXD3 SNTB2 TBC1D9 LAGE3 ARHGAP6 JHY GRIA1 RBBP8 CAT CFI TGFBR2 CYGB PHLDB2 CCM2L EDA AMY2B KLHL13 PIP5K1B EPS8 TCN1 ARL4A SGSM1 CFAP54 TCTN1 DEPP1 CNTNAP3B MT1X KIAA0408 FBLN5 STAB2 SCGB1D2 HSPE1 DLG5 H2BC11 C3 JAM2 CEP112 PRELP H2AC7 LGI4 JADE2 ABL1 DES LYRM9 ESAM ADGRD2 TRIM59 DNALI1 APH1B THRA ROPN1B RASD1 ABCA9 PREX2 MELK NR4A1 VEGFA SLC26A5 IMMP2L ZNF385D CDKN1C WDR19 DIPK2B PTPRT COL14A1 RTL1 HAND2 PAN2 SNRK PDGFA MTARC2 IL3RA SOX5 PLP1 CEBPD CTNNAL1 MAML2 RNPC3 SALL4 APBB2 KCNMB1 NR2F1 ARHGEF37 PHYKPL GSTM2 H2BC26 H2BC13 MPPED2 LPAR6 TPX2 ELOVL5 TPI1 USP53 BMP4 TLN2 TMTC1 RND3 RASGRP2 CFD PMEL FGF1 MME TMX4 LAMA1 FLNC ABLIM3 SLC5A9 FANCI H3C14 HIF3A SLC22A17 OSR1 ABCA10 FRZB INSYN2B TMEM255A PHYHIP KIF1A NOSTRIN DUSP6 ANPEP PPL LCA5 MYADM CDH23 SMYD1 SNED1 ACSL5 MTURN CALR QRFP RECK PLXNA4 ZNF516 PLCB1 PBX1 DNAH6 RPS6KA5 GOLGA8B SOBP FBXO31 STK32B KLF15 PTGIS OSR2 OLFML2A PHOSPHO2 NRG1 AURKA IL11RA VWA5A THY1 CCSER1 PROX1 SIRT1 C14orf180 KCNT2 CORO2B SNTG2 VXN IL16 PCDHGC3 FOLR2 FAM107A INTU KCNAB1 TMEM88 MYO5C STON2 RETREG1 PCSK6 AMT NID1 C14orf132 HDC GSDMC SMN2 ZNF83 PDZRN3 MEDAG CRY2 LAMC1 LRRC17 PYCR1 SOSTDC1 ACBD4 SYTL4 BICC1 AKAP12 CYP4F22 PDGFRA H3C15 TSPAN7 MMP14 NTRK3 MCC DPYSL2 SIDT2 PLIN5 LMNB1 WNT11 GFUS CYBRD1 TMEM150C PGK1 SLC10A6 PKD2 ERG ZSCAN23 TCEAL7 PGR CNKSR2 SYN2 ADGRV1 CCDC148 ITPRIPL1 PLEKHA4 LENG8 TRNP1 ITGA7 MUC6 PTPRS CSF1 ABCA5 PLEKHH2 PHF21B RNF150 ACCS KIZ CALML3 PAMR1 KIFC1 KIF13B CKAP2 KCNIP2 SPARC ATG2B ALDH3A2 H2BC5 ADAMTS14 IL33R EMCN ZSCAN18 SMAD9 NEK10 FBXL7 RBM11 CD34 CITED2 CTC1 PEAR1 C1S SLCO4A1 TSHZ2 MAOB NPIPA9 RGPD8 LILRB5 PNRC1 ACSS3 FGD4 APCDD1 HOMER2 TMT1A IFNK FBLN1 GYPC EPB41L2 SPON2 PLEKHG5 TSPYL2 SH3RF2 ZEB2 CILP MAB21L1 SCGB2A2 PKDCC KRT81 TINAGL1 RERGL IQANK1 TMOD1 DGAT2 FAT2 AGR2 RFX3 PTGER4 ME3 PRC1 PDGFRL ST6GALNAC2 PJVK MAF RAPGEF4 SPART TTC21A NOVA1 WDR86 LRRC70 SPAG8 SLC48A1 C1orf115 SLC25A27 TMSB15A ACOX2 RNF180 ALKAL2 SAMD5 TACR1 ACAN CDKN3 LSP1 MAN1A1 KRT15 HCAR1 PROS1 RASSF8 CLIC2 IGF2 PRKN FDCSP SGK2 HMGB3 UTRN CCNE1 SIK2 MND1 IQGAP3 CYP17A1 HIPK3 RYR3 ADPRM FAM162B ESR1 CAPS2 TRIP13 FOXO1 DHRS3 CCDC136 MTARC1 FHL5 HOXB3 ECSCR DTX3 ECRG4 DHCR7 CHRDL1 F10 TDRP AVPR1A HSD17B6 CCDC180 RASL11A ALDH1A2 H4C11 GRK5 RAB3IL1 PAFAH1B3 ARHGAP40 GALNT15 RNASE1 PSRC1 SPEF2 CCDC69 FLT4 AHNAK AGR3 FABP4 SORBS1 MCF2L NMNAT2 EVC2 CXCR4 EGLN3 H2AC21 AQP1 SORBS2 CNRIP1 FCER1A ADAM33 BTG2 PMP22 ABLIM1 MAL2 IBSP ZNF521 CKMT2 EZH2 MYEOV PRICKLE2 CDADC1 NMNAT3 HPGDS KL SLC12A2 SAMD4A LTF NRIP2 ANGPTL1 TRMO UBE2T ARHGEF25 FOSB TRIM9 TREH MAOA ARHGEF6 ATOSA CTSF FEN1 BBOF1 KYNU C1orf226 KPNA5 APPL2 CREBRF NIBAN1 IFI6 ZDHHC11 BICRAL C1orf21 MYLK LGR4 RSPO3 XPC LGR6 COXFA4L3 WLS FHL1 F2RL2 SLC22A3 PYROXD2 CEP85L OLFML1 MT1A SLC4A7 SUSD3 APOLD1 ZFYVE9 RGS1 ALX4 GPR75 INMT STARD13 NMT2 PLPP3 SLC16A10 ITGA9 SLC24A1 MEIS1 PRX CEP68 ZNF141 FTO CFAP70 FAM184B PDLIM4 ZNF846 PLLP SERPINH1 ELOVL7 COL11A1 SNCA PDZD4 TWIST2 MLXIPL GJB2 NUSAP1 MYRIP SAA2 CDON RBM23 CADM3 SMAD3 JUND TNFRSF14 MIDEAS PJA2 CALCOCO2 ADIRF SLC28A3 PDE5A CA11 SLC4A5 SERPINF2 CRMP1 FGF10 TM4SF18 EGFR SGCG LAMB2 PFKFB1 LAPTM5 TPSAB1 DTX1 NEK2 DSEL CPE TCF4 SLIT2 IDH2 FBXW4 IGFBP4 SEMA3B ELN CNTRL FOXA1 NRN1 PTPN13 HMCN2 PKD1L2 ADCY5 CALU PLTP VSIR MAP3K20 IFT88 PDK2 COLGALT1 TMSB10 CYB5D2 RGPD5 FCGRT CDKN2A ANXA1 NECAB1 CFAP69 MEGF11 SLCO3A1 IL20RA TFCP2L1 CPS1 GGH LRCH1 ADAMTS15 GRK3 PDIA4 COL5A2 LEP NFAT5 ADH7 AFF1 POU6F1 CCNH CDC14B CEACAM1 GALT ANK2 SULT1C4 B4GALNT3 BRAF RMDN2 ACKR1 ZNF676 P3H2 H3C12 H3C4 GRAMD1C PCYOX1 SNORC COL22A1 PLEKHM3 ZBTB4 OLFM1 APBB1 TMEM237 SLC1A7 ADRB2 COX7A1 L3MBTL1 MYCT1 GRID1 HMMR PDE2A SYNE1 TMEM132C EIF4EBP1 MS4A4E ACVRL1 LONRF2 SH3D19 ATF3 FOS MDFI KNL1 RBP4 SCGB2A1 PLAAT5 PNPLA7 HMGCS2 SNX33 SELP RHOJ SPATA18 ALB GHR HYAL1 CCL28 RBMS2 BMX RBM5 IGSF10 MYO1H PRRG3 GIMAP5 DBNDD1 PLCZ1 BRINP1 TAS2R3 COL4A5 PTPRG ADH1B RGS22 NRXN1 NRG2 ARHGAP19 LIMA1 SLC39A7 PRKCH INPP4B NPY1R H1-3 CAMK1 VSTM4 ATP10D C10orf90 ANG TPCN1 DNM1 SLC39A6 CPB1 ZC3H6 PDGFRB CAPN3 CAV1 KCNK2 CACNB2 CCND3 CDO1 CYP4B1 SYNDIG1 PDZK1 CTSD RIPOR3 LYPD6 FAM110D NME1 DLG2 TUB STAT5B TNNT3 LRP1 EFCAB13 FMO1 SEMA6D SYNM CEP120 AMPD1 SFRP1 CCDC80 BLTP1 PCNA BCL2 PTPN21 RHOB PPP1R16B NICN1 PPP1R14A ZNF219 IL6ST FAXDC2 FBXO2 PTEN MTUS1 SPTBN2 S100A11 TMEM132A CPA3 GLI3 RASL12 TIPARP CST3 PHF1 MRTFB KANK1 CD302 CCDC124 PELI2 RFX2 CD36 CHST9 C2CD2 CLDN19 SYNE3 RBMS3 CENPU EFCAB6 AFAP1L2 CYP4X1 TTLL3 DENND4A AKAP6 VEGFD CASQ2 SEMA6A BMERB1 SPDEF CARF FOXP2 APOBEC3B AMIGO2 ZNF608 GFRA2 F8 FRS2 FAM161B NPR1 SCN7A TEK PTTG1 TNFRSF12A ACP5 SLC7A14 TYMP INHBA DOCK9 FAP SPP1 CELF2 PCOLCE2 GKAP1 ROBO3 GRIK3 AKT3 CNTN1 ARHGAP26 ZCCHC24 AOX1 CHPF ANXA3 ABCA8 H2AZ1 HEPACAM MICU3 TTC23 PIGR PLIN4 EGFLAM NOX4 DCN SPARCL1 RIC3 OGN EZH1 LMO2 NAB1 MT1M MAML3 NICOL1 PDGFD NCOA1 RCAN2 NFASC CPXM2 TRHDE ITPR1 FOXO4 SLC27A6 CPED1 COL17A1 SULF1 XBP1 ACER2 EDN3 MMD SPRY2 ISG15 DEPTOR BCAM ACVR2A EMP1 CALML5 ELAPOR2 TROAP ADIPOQ PPP1R1B DNMBP CENPA SKA3 AKR1C1 ELF5 IRS2 CLIC5 NGFR ABI3BP BUB1 CGNL1 EBF1 JPT1 COLGALT2 EPAS1 MEF2C PLXDC1 APOD RAMP3 PMEPA1 DENND5B SPATA24 SHANK3 LGALS12 TAT CLIC3 SAA1 MXI1 MCM2 TMEM144 ANO1 CLPS LAMB3 FOXP1 MOCS1 PIK3C2G MASP1 ARMCX4 EXO1 NCALD ACACB DPY19L2 BDH2 SOX17 PALM CAPN6 CA8 RHOBTB2 DYNLRB2 HYCC1 CBS KLB CFAP43 VIPR2 PRDM8 SAPCD2 SCN4B CCNB2 COL1A2 PLAU COL21A1 ACKR3 PHYHD1 TMEM178A KLF9 PCM1 CLSTN2 TEF LRRN4CL H2AC13 BACH2 LRRC49 CBX2 LVRN STC2 CXCL8 GPR146 CAB39L IRAG1 GATA3 SCARA5 SLIT3 HSPA12B TLL1 SMAD4 AKAP19 AKR1C3 SLC19A2 CSRP1 EEPD1 CDC42EP4 KIF20A S100P PHLDA1 GLYATL2 ARRB1 SLC25A5 PLN LETM2 RTL5 TDO2 LHFPL6 ZNF208 ZNF280D LEPR RELN ADD1 COBL SEC14L2 SLC25A25 SACK1H ST8SIA6 ELAPOR1 MAP1LC3C CFL1 NR3C2 KIF4A CAPN8 FBN2 AADACL2 PLA2R1 JCHAIN PLAUR CRACR2B MAP7D3 IL17RD FAM86B1 GFRA1 NOTCH4 MMP16 EGR2 SLC38A5 PRG4 STAT5A LIMS2 EIF4B STAC2 ARB2A MMRN1 ZDHHC2 CLXN EOGT P2RY14 BLM RBPMS PAPPA2 POC1A IDNK PTH1R HSPB7 TOP2A HLF EDA2R SERPINA3 IGF1 H2BC4 PPARG CENPC CEP126 EPC2 ZNF366 GULP1 TAC1 LHX6 RASSF6 NR2F2 CES1 CDCA2 STARD9 LIN7A CDC45 PPP1R15A CTSG SEMA3G ATP13A4 LDLRAD2 CYYR1 EHD2 SLC7A8 MCTP1 CTNND2 GRIA3 CA12 TCEAL2 AMOTL2 CYP4V2 ITGA3 ETFDH BOC CXCL2 ASPM SLC9A9 S100A8 NAP1L2 H3C13 CCDC85A PID1 TRPC6 PRKCE C5orf46 CHPT1 ANGPTL2 DMD S100A2 WFDC2 ADGRD1 CCNB1 FAM149A TP53AIP1 SPRY1 GARNL3 SASH1 GGT5 SNCAIP TUBA1C GLYAT H1-5 YBX3 TFF3 SLC38A11 CTSO PLAC9 MVB12B TTN CDHR3 ETS2 ZBTB44 ALDH1A3 H1-1 BORCS7 MLPH GPM6B ZBTB21 POU2AF3 EPB41L4A DST SSPN TTC21B TBX15 GABARAPL1 IL4I1 THRB SBF2 PLK1 CACNB4 DMRT2 CHRD CX3CR1 EN1 BUB1B EDARADD PTPRM ZHX3 CAV2 SLC27A1 HSD11B1 TFF1 CACHD1 ECE2 CCDC158 GRIA4 CAVIN2 DNAJC18 PCSK5 OR2A7 GSTO2 RDH5 KIF18B RECQL4 ALDH1B1 KCNG1 NCOR1 KIT GPR17 KCNC2 SERPINA5 ACSM6 SH3BGRL2 GIMAP7 TFPI A2M FCGR3A H2AC25 RUNX1T1 ADGRL2 HOXA6 LRP4 SLC2A1 OGFRL1 TRPC1 ECM2 FGL2 PKHD1L1 COMP PLCH2 AMOTL1 DCLK1 LRIG1 AK5 FAM184A CD80 GTF2IRD2B VIT SRD5A1 PHGR1 CST6 ZDHHC17 AOC3 CLDN8 RNLS PXN ABCA6 MOB3B EGF THSD1 MTMR7 CDC20 TCP11L2 RGPD6 TPRG1 DIAPH3 TNMD VWF SCN9A OBSCN COL8A1 EFNA3 FPR3 ADH1C MAFF LUC7L2 F3 EVL CDC25C PALMD STMN1 EPYC KY HBA1 MXRA5 STK32A HYDIN CD209 MYC NHSL2 FLI1 RUFY2 FAS IGLL5 STIL H2BC15 PDE1A ACADSB ADGRA2 ANKAR NDRG2 MAD2L1 PTPRQ MAPT IGFBP5 CIRBP ALDH1L1 KLHDC1 BBOX1 MIF ADRA1A FGFR1 ANKRD30A NPHP3 RRM2 TMEM100 SOX11 UST CCDC141 ABCD2 CMA1 ERBB4 TENM2 SGIP1 RFTN2 IHO1 ANKS1B AFF3 PIP ARG1 NLGN1 GPD1 COL3A1 GAPDH ACTG2 AZGP1 RAB5IF GYG2 PRNP OR2A1 ASTN1 LONRF3 DNAI4 ADGRL4 EPHA4 HMGA1 TIMP3 DUSP4
